Source: Rummagene, which extracts columns of genes from supplementary tables. Genes are given as human symbols even where the study used another organism, and not in the table's order.

Genes (21): BMPR1B CD38 ELP2 FMNL2 GNG13 MAN1C1 MAPRE2 MLIP MYZAP NCOR2 NDUFB7 NEDD4 NKX2-1 NRCAM PPIP5K2 PRKAA2 TFDP2 TMCC1 TRAM2 TRDN USP32
Column: Table1.DOCX-0-Gene_Name
Caption: Click here for additional data file

Genes (38): ACADVL AMN1 ANKH ARFIP1 CAPRIN2 CELF2 CHKB DLG2 DST EDN1 EFNA1 EXOSC3 FAM86B1 FMNL2 GIGYF1 GNPDA1 GREB1L IGFBP3 KDM5A MAPT MYDGF NKX2-1 PGRMC2 PTP4A2 RABGAP1 RCC1L RRM2B RTP4 SKP2 SLC13A4 TENT4A TFDP2 TP53INP1 TPM1 TRAM2 TRPC3 WNK1 ZFAND5
Column: Table2.DOCX-0-Gene_Name
Caption: Click here for additional data file

Paper: PMC9442344
